Gene lists read by software from the paper's tables and supplementary files (Rummagene). Names were converted to human gene symbols, whatever the organism studied; row order is not kept.

Genes (120): ACTA2 ACTN1 ACTN4 ARPC4 ARRB2 BCL2A1 BCL3 BCL6 C5AR1 CCND3 CCR1 CD14 CD47 CD59 CEBPB CEBPD CHI3L1 CLEC7A CSF2RB CSF3R CSTA CTSD CXCR1 CXCR2 CXCR4 DUSP1 DYSF EPHB1 ETV6 F2RL1 FGR FLI1 FOS FOSL2 FPR1 FPR2 GAB2 GABARAP GABARAPL1 GNAI2 GNG2 GRB2 GRN GSN GTF2I HBB HCK IFITM1 IL1B IL1RN IL2RA IL4R IL6R INPP5D IRF1 ITGA5 ITGAX ITGB2 JUNB LAT2 LILRB3 LY96 MAPK1 MAPK13 MAPK3 MYD88 NCF2 NCF4 NFYC NLRP12 NRG1 NUMB PAF1 PAG1 PF4 PIK3CG PLAUR PLCG2 POR PRKCD PRMT5 PSMB9 PTAFR PTGS2 PTK2B PTPN6 PTPRE PXN PYCARD RAF1 RAPGEF1 RASSF5 RGS2 RPSA RXRA S100A4 S100A8 S100A9 SELPLG SERPINA1 SIRT7 SOD2 SPI1 STAT3 SYK TGFA THBD TIMP1 TIMP2 TNFRSF1A TNFSF10 TNFSF13B TREM1 TSC22D3 TUBA1A TUBA4A TYROBP VAV1 WAS ZYX
Column: pone.0101409.s006.docx-0-Module_3_1
Caption: (defined as at least five links) for Module #2 and #3 are available in **Table S6**  Hub genes identified in Module #2 and Module #3.(DOCX)  Click here for additional data file

Genes (102): ABCA1 ACOX1 ADRB2 AKAP13 ANGPT1 APC ASAP1 ATF6 ATG7 ATXN1 BRCA1 CASP1 CASP4 CBL CEACAM1 CFLAR CREBBP CRK CSF2RA CXCL1 CYP1B1 DICER1 DNM2 EIF2AK2 EP300 ERN1 ETS2 FKBP5 FLT3 FTH1 GADD45A GNAQ GRB10 GSK3B H4C1 HGF HIF1A HIPK2 HMGCR IFNAR1 IGF1R IGF2R IL17RA IL1R1 IL1RAP IQGAP1 IRS2 ITGA1 ITGAM KDM5B KIT LYN MAP2K1 MAP2K4 MAP2K6 MAP3K2 MAP3K3 MAP3K5 MAPK14 MAPKAPK2 MKNK1 MME MMP9 MSR1 MYH9 NBR1 NCOA1 NCOA2 NEDD9 NFKBIA PAK1 PAK2 PLAGL1 PLD1 PLSCR1 PRDM5 PRKACA PRKCB PRKDC PSEN1 PTPRJ RBBP4 RPA2 SAMSN1 SDC2 SIRPA SLA SND1 SOCS3 SOD1 SPP1 STAT5B STAT6 THBS1 TLR2 TLR4 TXN UBE2D1 VAMP2 VAMP3 VCP ZBTB16
Column: pone.0101409.s006.docx-0-Module_2_1
Caption: (defined as at least five links) for Module #2 and #3 are available in **Table S6**  Hub genes identified in Module #2 and Module #3.(DOCX)  Click here for additional data file

Genes (11): CEBPA F2 IFNG SELP SELPLG SPI1 STAT3 TGFB1 TGM2 TNF TP53
Column: pone.0101409.s005.docx-0-Upstream_Regulator
Caption: neutrophils, acute phase response, IL-6 signaling, and TLR signaling (TLR1, TLR5, TLR6, CD14, MyD88) (**Table S5**)  Canonical pathways and upstream regulators associated with the genes in module # 3. Anaphylaxis-associated module # 3 was analyzed in Ingenuity Systems software. The module contains both up and down regulated genes. ↑ = molecules associated with this pathway were mainly upregulated. Upstream regulators are only included when the activation state was predicted from Ingenuity Systems. The activation state can only be predicted when the direction of the gene expression changes are consistent with prior studies.(DOCX)  Click here for additional data file

Genes (12): APP CSF3 IFNG IL1A IL1B IL4 OSM TGFB1 TGM2 TNF TNFSF11 TP53
Column: pone.0101409.s004.docx-0-Upstream_Regulator
Caption: TLR8, IL-1 receptor-associated kinase (IRAK), MAPK, NFκB), p38 Map Kinase, IL-1 and IL-6 signaling (**Table S4**)  Canonical pathways and upstream regulators associated with the genes in module # 2. Anaphylaxis-associated module # 2 was analyzed in Ingenuity Systems software. The module contains both up and down regulated genes. ↑ = molecules associated with this pathway were mainly upregulated. Upstream regulators are only included when the activation state was predicted from Ingenuity Systems. The activation state can only be predicted when the direction of the gene expression changes are consistent with prior studies.(DOCX)  Click here for additional data file

Genes (15): CEBPA CSF3 IFNG IL10 IL13 IL1B IL2 IL4 IL6 OSM SELPLG TGFB1 TGM2 TNF TP53
Column: pone.0101409.s002.docx-0-Upstream_Regulator
Caption: cytokines (Interferon-γ (IFNγ), IL-1, IL-4, IL-6, IL-8, IL-10, transforming growth factor (TGFβ) and TNF) (**Table S2**)  Canonical pathways and upstream regulators associated with the genes that were upregulated during acute human anaphylaxis at three hours post ED arrival. Differentially expressed genes were identified and analyzed in Ingenuity Systems software. The analysis was restricted to the upregulated genes only. Upstream regulators are only included when the activation state was predicted from Ingenuity Systems. The activation state can only be predicted when the direction of the gene expression changes are consistent with prior studies.(DOCX)  Click here for additional data file

Paper: PMC4077795
